Paper: PMC8684646 (part 7 of 11)
Source: Rummagene, which extracts columns of genes from supplementary tables. Genes are given as human symbols even where the study used another organism, and not in the table's order.

Column: 13099_2021_474_MOESM2_ESM.xlsx-G_Akkermansia_HB-ID
Caption: by FUSION. In presence/absence (P/A-HB) phenotype, 1693 genes were identified by TWAS for overall 6**2**  Additional file 2: Table S2. TWAS results for gut microbiota in sigmoid colon
Genes (13): ZNF680, MAP4K2, SPATA9, GSTP1, C5orf22, LIMD1, HSD17B13, PREX1, EEF1AKMT2, FAM89B, PJVK, IGSF5, SEMA4B

Column: 13099_2021_474_MOESM2_ESM.xlsx-G_Akkermansia_RNT-ID
Caption: by FUSION. In presence/absence (P/A-HB) phenotype, 1693 genes were identified by TWAS for overall 6**2**  Additional file 2: Table S2. TWAS results for gut microbiota in sigmoid colon
Genes (16): CYBRD1, DMGDH, SAMD12, TBL2, C1QTNF5, TAFA4, HAUS1, C2CD5, KCNN4, NPHP3, SBSPON, SFT2D1, AGRN, AP3B2, PTPN12, CAST

Column: 13099_2021_474_MOESM2_ESM.xlsx-G_Alistipes_RNT-ID
Caption: by FUSION. In presence/absence (P/A-HB) phenotype, 1693 genes were identified by TWAS for overall 6**2**  Additional file 2: Table S2. TWAS results for gut microbiota in sigmoid colon
Genes (16): OVOL2, EEF1A1, NINL, TOX, TMEM68, ADAT2, BRSK2, NUDT12, MYLK2, LRP11, POLR1H, ICE2, LRRC45, TSTD1, IFI35, PJVK

Column: 13099_2021_474_MOESM2_ESM.xlsx-G_Alloprevotella_HB-ID
Caption: by FUSION. In presence/absence (P/A-HB) phenotype, 1693 genes were identified by TWAS for overall 6**2**  Additional file 2: Table S2. TWAS results for gut microbiota in sigmoid colon
Genes (19): ITPA, NAIF1, NUP85, KCNN4, CHST15, SAMD9L, NMRAL1, FSIP2, KCNE3, CDC7, RPS28, TSPAN33, ATP5PO, DKK1, EMC2, MYO18A, C1orf174, KIF20B, PIP4K2A

Column: 13099_2021_474_MOESM2_ESM.xlsx-G_Alloprevotella_RNT-ID
Caption: by FUSION. In presence/absence (P/A-HB) phenotype, 1693 genes were identified by TWAS for overall 6**2**  Additional file 2: Table S2. TWAS results for gut microbiota in sigmoid colon
Genes (19): PPP2R2D, CORO7, ZNF467, JPH2, NDUFS5, CARD14, EMP2, LGI2, EVPL, CSNK2B, TSEN54, RTP4, TPO, GALNT17, RNF180, ENTPD6, C5orf22, MBNL1, NDUFC2

Column: 13099_2021_474_MOESM2_ESM.xlsx-G_Anaerostipes_RNT-ID
Caption: by FUSION. In presence/absence (P/A-HB) phenotype, 1693 genes were identified by TWAS for overall 6**2**  Additional file 2: Table S2. TWAS results for gut microbiota in sigmoid colon
Genes (17): CLXN, CAPNS1, LNPEP, SNAPC3, EMC1, CPNE1, TOP3A, SURF1, IFI27L2, CST3, SGCA, MOXD1, ZNF639, PACRGL, CORO7, MMS22L, MYO1E

Column: 13099_2021_474_MOESM2_ESM.xlsx-G_Bacteroides_RNT-ID
Caption: by FUSION. In presence/absence (P/A-HB) phenotype, 1693 genes were identified by TWAS for overall 6**2**  Additional file 2: Table S2. TWAS results for gut microbiota in sigmoid colon
Genes (16): ANKLE1, CER1, CCDC127, PDHX, NDUFV3, VPS8, MLH3, AOC3, CYBRD1, PSD4, CES1, IFNAR1, MAP7, PLA2R1, DRG2, MMD2

Column: 13099_2021_474_MOESM2_ESM.xlsx-G_Barnesiella_HB-ID
Caption: by FUSION. In presence/absence (P/A-HB) phenotype, 1693 genes were identified by TWAS for overall 6**2**  Additional file 2: Table S2. TWAS results for gut microbiota in sigmoid colon
Genes (18): CPSF2, NUDT13, PHYHD1, MALT1, DUSP19, ORMDL1, SH3PXD2B, EMC2, PAK4, CHD1L, NEIL2, ASB6, TRIM69, WRN, TGM1, PIK3C3, NUDT6, SYNRG

Column: 13099_2021_474_MOESM2_ESM.xlsx-G_Barnesiella_RNT-ID
Caption: by FUSION. In presence/absence (P/A-HB) phenotype, 1693 genes were identified by TWAS for overall 6**2**  Additional file 2: Table S2. TWAS results for gut microbiota in sigmoid colon
Genes (14): SLC41A3, ZSCAN31, EFHB, ACOX2, TOP3A, ZFP41, ACSM5, ZNF880, ZSCAN29, RABGGTB, ZNF132, PSORS1C2, DNAJC18, NR3C1

Column: 13099_2021_474_MOESM2_ESM.xlsx-G_Bifidobacterium_HB-ID
Caption: by FUSION. In presence/absence (P/A-HB) phenotype, 1693 genes were identified by TWAS for overall 6**2**  Additional file 2: Table S2. TWAS results for gut microbiota in sigmoid colon
Genes (19): GYG1, ACP6, PVRIG, RABGGTB, ALDH16A1, MRC1, PCDHB12, ZNF587, IRF6, TTLL2, FAM120B, STPG4, ZNF180, DROSHA, TRPV4, ZKSCAN3, GNG12, FAT3, CER1

Column: 13099_2021_474_MOESM2_ESM.xlsx-G_Bifidobacterium_RNT-ID
Caption: by FUSION. In presence/absence (P/A-HB) phenotype, 1693 genes were identified by TWAS for overall 6**2**  Additional file 2: Table S2. TWAS results for gut microbiota in sigmoid colon
Genes (11): DDX20, ARHGEF35, RNH1, CAPN8, SH2D3A, TEX2, ALDH16A1, RPP25, CSPG5, RGS14, C1QTNF5

Column: 13099_2021_474_MOESM2_ESM.xlsx-G_Blautia_RNT-ID
Caption: by FUSION. In presence/absence (P/A-HB) phenotype, 1693 genes were identified by TWAS for overall 6**2**  Additional file 2: Table S2. TWAS results for gut microbiota in sigmoid colon
Genes (10): RNASEH2B, PAM16, SMYD1, ARL17B, FHOD1, KRT24, ENTR1, SYNPR, TNN, DHRS1

Column: 13099_2021_474_MOESM2_ESM.xlsx-G_Butyricicoccus_RNT-ID
Caption: by FUSION. In presence/absence (P/A-HB) phenotype, 1693 genes were identified by TWAS for overall 6**2**  Additional file 2: Table S2. TWAS results for gut microbiota in sigmoid colon
Genes (18): LACTB, CFAP418, MOCS2, DCTN5, TGM1, FBLN2, PPP6R2, SEMA3E, CRMP1, TSPYL1, MBLAC1, PDPR, TLN2, ZNF492, MOGS, MCM6, SLC36A1, ADHFE1

Column: 13099_2021_474_MOESM2_ESM.xlsx-G_Butyrivibrio_HB-ID
Caption: by FUSION. In presence/absence (P/A-HB) phenotype, 1693 genes were identified by TWAS for overall 6**2**  Additional file 2: Table S2. TWAS results for gut microbiota in sigmoid colon
Genes (11): CTNNB1, THAP2, NOVA1, POLR1H, LTBR, ENTPD2, FUOM, IQCB1, SNTG2, HMG20B, HRAS

Column: 13099_2021_474_MOESM2_ESM.xlsx-G_Butyrivibrio_RNT-ID
Caption: by FUSION. In presence/absence (P/A-HB) phenotype, 1693 genes were identified by TWAS for overall 6**2**  Additional file 2: Table S2. TWAS results for gut microbiota in sigmoid colon
Genes (11): ENTPD6, BTBD6, SPATC1, MED25, SIVA1, GSTM3, MYOZ2, C8orf33, PICK1, WDR6, PUS3

Column: 13099_2021_474_MOESM2_ESM.xlsx-G_Clostridium_sensu_HB-ID
Caption: by FUSION. In presence/absence (P/A-HB) phenotype, 1693 genes were identified by TWAS for overall 6**2**  Additional file 2: Table S2. TWAS results for gut microbiota in sigmoid colon
Genes (17): LDAF1, SLC26A1, UNC45A, HS2ST1, U2AF1L4, FGFR3, ZNF273, TEX29, OR52N4, NOC3L, MRM1, C6orf62, MTG2, ST6GAL2, MCM6, PERM1, HTATIP2

Column: 13099_2021_474_MOESM2_ESM.xlsx-G_Clostridium_sensu_RNT-ID
Caption: by FUSION. In presence/absence (P/A-HB) phenotype, 1693 genes were identified by TWAS for overall 6**2**  Additional file 2: Table S2. TWAS results for gut microbiota in sigmoid colon
Genes (16): ALKBH5, C12orf43, KRTAP5-9, NDUFA6, CERS6, SNX31, UFSP2, PBX3, RGS14, SLC1A4, ATP8A1, HEPHL1, GSDMA, VPS33B, POLR1B, PANX1

Column: 13099_2021_474_MOESM2_ESM.xlsx-G_Clostridium_XlVa_RNT-ID
Caption: by FUSION. In presence/absence (P/A-HB) phenotype, 1693 genes were identified by TWAS for overall 6**2**  Additional file 2: Table S2. TWAS results for gut microbiota in sigmoid colon
Genes (11): TEX2, EIF3J, GKAP1, ATAD5, ESYT3, HMG20B, SLC37A3, PKIB, TOM1L2, MTO1, APOL4

Column: 13099_2021_474_MOESM2_ESM.xlsx-G_Collinsella_HB-ID
Caption: by FUSION. In presence/absence (P/A-HB) phenotype, 1693 genes were identified by TWAS for overall 6**2**  Additional file 2: Table S2. TWAS results for gut microbiota in sigmoid colon
Genes (14): LIPA, NMRAL1, AGAP9, AP4B1, TBC1D26, TRPT1, PIAS1, MPDZ, SLC66A1, NPIPA5, EFCAB7, DRC4, INTS4, CFAP96

Column: 13099_2021_474_MOESM2_ESM.xlsx-G_Collinsella_RNT-ID
Caption: by FUSION. In presence/absence (P/A-HB) phenotype, 1693 genes were identified by TWAS for overall 6**2**  Additional file 2: Table S2. TWAS results for gut microbiota in sigmoid colon
Genes (17): D2HGDH, SF3B1, ZNF429, PLD3, ABHD12, DUS3L, SERPINA5, ZNF415, C3orf18, KIF20B, CFAP418, DTNBP1, UPK3BL1, ANXA5, ENTPD6, PSCA, SLC39A9

Column: 13099_2021_474_MOESM2_ESM.xlsx-G_Coprobacter_RNT-ID
Caption: by FUSION. In presence/absence (P/A-HB) phenotype, 1693 genes were identified by TWAS for overall 6**2**  Additional file 2: Table S2. TWAS results for gut microbiota in sigmoid colon
Genes (16): FASTKD1, SSBP2, BORCS5, LRP11, CHML, GLB1L3, LRRC61, B3GAT1, ZNF429, WDR18, VWA8, CAPN9, FGFR3, ATP5MC3, GLB1L2, ZFAND1

Column: 13099_2021_474_MOESM2_ESM.xlsx-G_Coprococcus_HB-ID
Caption: by FUSION. In presence/absence (P/A-HB) phenotype, 1693 genes were identified by TWAS for overall 6**2**  Additional file 2: Table S2. TWAS results for gut microbiota in sigmoid colon
Genes (15): SEH1L, DIS3L, WDR6, SARDH, NTS, DNHD1, C1orf21, TOX2, HLA-DQA1, CDK2AP1, MTNAP1, HAGH, GRTP1, MGST3, USP25

Column: 13099_2021_474_MOESM2_ESM.xlsx-G_Coprococcus_RNT-ID
Caption: by FUSION. In presence/absence (P/A-HB) phenotype, 1693 genes were identified by TWAS for overall 6**2**  Additional file 2: Table S2. TWAS results for gut microbiota in sigmoid colon
Genes (15): ZNF23, STOX1, NDUFA6, DKK1, THBS3, CGGBP1, CERS4, RHD, GDF5, SDHC, ABR, IGDCC3, STMP1, CYB5R2, ANGEL1

Column: 13099_2021_474_MOESM2_ESM.xlsx-G_Desulfovibrio_RNT-ID
Caption: by FUSION. In presence/absence (P/A-HB) phenotype, 1693 genes were identified by TWAS for overall 6**2**  Additional file 2: Table S2. TWAS results for gut microbiota in sigmoid colon
Genes (12): RPS27L, DRG2, TC2N, EPM2A, FAM135B, SF3B2, SPTSSB, GLT8D2, NPDC1, CYP4F11, UPK3B, ING2

Column: 13099_2021_474_MOESM2_ESM.xlsx-G_Dialister_HB-ID
Caption: by FUSION. In presence/absence (P/A-HB) phenotype, 1693 genes were identified by TWAS for overall 6**2**  Additional file 2: Table S2. TWAS results for gut microbiota in sigmoid colon
Genes (23): TIMMDC1, ETHE1, GPR26, CCDC163, MAP10, P2RY11, FOXP4, PDE9A, PCDHB15, NEFL, CRLF3, NUDT13, HFM1, C8orf33, GPR17, TYW1, PENK, NCOA1, BRSK2, KIF24, ZNF233, CDC42SE2, TELO2

Column: 13099_2021_474_MOESM2_ESM.xlsx-G_Dorea_RNT-ID
Caption: by FUSION. In presence/absence (P/A-HB) phenotype, 1693 genes were identified by TWAS for overall 6**2**  Additional file 2: Table S2. TWAS results for gut microbiota in sigmoid colon
Genes (14): HLA-DRB1, SH3YL1, RPS18, KCTD12, MRC1, ZNF709, CDCA8, RADIL, LRP11, KIF20B, MYOZ2, MIS18BP1, EDN3, FHOD1

Column: 13099_2021_474_MOESM2_ESM.xlsx-G_Eisenbergiella_HB-ID
Caption: by FUSION. In presence/absence (P/A-HB) phenotype, 1693 genes were identified by TWAS for overall 6**2**  Additional file 2: Table S2. TWAS results for gut microbiota in sigmoid colon
Genes (10): DMTN, CIAO1, NUDT13, PJVK, ZNF837, FMN2, QTGAL, EML1, FRS3, LRRC34

Column: 13099_2021_474_MOESM2_ESM.xlsx-G_Eisenbergiella_RNT-ID
Caption: by FUSION. In presence/absence (P/A-HB) phenotype, 1693 genes were identified by TWAS for overall 6**2**  Additional file 2: Table S2. TWAS results for gut microbiota in sigmoid colon
Genes (20): RCHY1, GBP3, KLHL36, CCDC40, FLYWCH1, SNX18, TMEM232, PPT1, NTS, NAALAD2, AURKC, POMT2, LRRC46, IL15, PCSK7, MYO5A, PDS5A, HYAL3, NPIPA1, TMEM8B

Column: 13099_2021_474_MOESM2_ESM.xlsx-G_Escherichia_Shigella_HB-ID
Caption: by FUSION. In presence/absence (P/A-HB) phenotype, 1693 genes were identified by TWAS for overall 6**2**  Additional file 2: Table S2. TWAS results for gut microbiota in sigmoid colon
Genes (10): MVB12A, EPS8L2, LMAN1L, ENTPD6, STXBP6, FCGR2C, DDR1, SEPTIN11, MYLK4, PLPP7

Column: 13099_2021_474_MOESM2_ESM.xlsx-G_Escherichia_Shigella_RNT-ID
Caption: by FUSION. In presence/absence (P/A-HB) phenotype, 1693 genes were identified by TWAS for overall 6**2**  Additional file 2: Table S2. TWAS results for gut microbiota in sigmoid colon
Genes (17): MDGA1, ZNF841, C3orf18, IFT122, UNC45A, SEC14L6, WDR18, ZNF79, SFI1, CDK10, LDHC, GOLGA8B, IFNAR1, CRHBP, CTSZ, SMYD4, LIMK2

Column: 13099_2021_474_MOESM2_ESM.xlsx-G_Faecalibacterium_RNT-ID
Caption: by FUSION. In presence/absence (P/A-HB) phenotype, 1693 genes were identified by TWAS for overall 6**2**  Additional file 2: Table S2. TWAS results for gut microbiota in sigmoid colon
Genes (15): SFRP1, IL15, LASP1NB, TPSG1, CERCAM, LEPR, EEF1A1, MANEA, SMPD1, NMRK1, RGCC, CIB2, EI24, FAAP20, SELENOM

Column: 13099_2021_474_MOESM2_ESM.xlsx-G_Faecalitalea_HB-ID
Caption: by FUSION. In presence/absence (P/A-HB) phenotype, 1693 genes were identified by TWAS for overall 6**2**  Additional file 2: Table S2. TWAS results for gut microbiota in sigmoid colon
Genes (12): SLC6A2, ATRAID, SLC41A2, NINL, SPATA24, SPIRE2, CPSF2, FHOD1, SLC66A2, ODF2L, IFRD1, RNH1

Column: 13099_2021_474_MOESM2_ESM.xlsx-G_Faecalitalea_RNT-ID
Caption: by FUSION. In presence/absence (P/A-HB) phenotype, 1693 genes were identified by TWAS for overall 6**2**  Additional file 2: Table S2. TWAS results for gut microbiota in sigmoid colon
Genes (12): SHISA4, KIAA1549, RPRD2, TLDC2, GOLGA8R, VSTM5, NDUFS1, TYK2, SMDT1, NUDT13, SNX19, CDH19

Column: 13099_2021_474_MOESM2_ESM.xlsx-G_Fusicatenibacter_RNT-ID
Caption: by FUSION. In presence/absence (P/A-HB) phenotype, 1693 genes were identified by TWAS for overall 6**2**  Additional file 2: Table S2. TWAS results for gut microbiota in sigmoid colon
Genes (14): FUOM, MAP4K4, ZNF79, DTX3, ZNF846, SGCD, MICB, C19orf47, ARHGAP22, FANCA, MYLK4, DBNDD1, TMEM245, SARDH

Column: 13099_2021_474_MOESM2_ESM.xlsx-G_Gemmiger_HB-ID
Caption: by FUSION. In presence/absence (P/A-HB) phenotype, 1693 genes were identified by TWAS for overall 6**2**  Additional file 2: Table S2. TWAS results for gut microbiota in sigmoid colon
Genes (12): PCMTD2, NSMF, TSPAN33, ZNF236, SEMA3A, CIAO1, LDAF1, NAIF1, RAB2A, RFX8, PITRM1, TAS2R31

Column: 13099_2021_474_MOESM2_ESM.xlsx-G_Gemmiger_RNT-ID
Caption: by FUSION. In presence/absence (P/A-HB) phenotype, 1693 genes were identified by TWAS for overall 6**2**  Additional file 2: Table S2. TWAS results for gut microbiota in sigmoid colon
Genes (8): SEMA5A, GOLGA6L10, TRIM23, EHHADH, PPP2R5E, DDT, MEGF9, MSH2

Column: 13099_2021_474_MOESM2_ESM.xlsx-G_Hespellia_HB-ID
Caption: by FUSION. In presence/absence (P/A-HB) phenotype, 1693 genes were identified by TWAS for overall 6**2**  Additional file 2: Table S2. TWAS results for gut microbiota in sigmoid colon
Genes (10): BARX2, CIAO1, SRGAP3, SEC61A2, ZNF83, NT5C3B, CAPS, SAMM50, RAD52, ZC3H3

Column: 13099_2021_474_MOESM2_ESM.xlsx-G_Holdemanella_HB-ID
Caption: by FUSION. In presence/absence (P/A-HB) phenotype, 1693 genes were identified by TWAS for overall 6**2**  Additional file 2: Table S2. TWAS results for gut microbiota in sigmoid colon
Genes (15): CALHM6, AMDHD1, MAPK4, CNKSR1, ARHGEF19, TREX1, OR2L13, OSCP1, MTG1, PMEL, PCP4L1, SLC47A1, TYSND1, STXBP6, BSPRY

Column: 13099_2021_474_MOESM2_ESM.xlsx-G_Holdemanella_RNT-ID
Caption: by FUSION. In presence/absence (P/A-HB) phenotype, 1693 genes were identified by TWAS for overall 6**2**  Additional file 2: Table S2. TWAS results for gut microbiota in sigmoid colon
Genes (13): FYCO1, PXDN, MYO1E, SMARCE1, MTHFS, ZNF717, VPS28, MST1R, PIK3C3, APTX, PLEKHG4B, ZFP30, CRMP1

Column: 13099_2021_474_MOESM2_ESM.xlsx-G_Intestinibacter_HB-ID
Caption: by FUSION. In presence/absence (P/A-HB) phenotype, 1693 genes were identified by TWAS for overall 6**2**  Additional file 2: Table S2. TWAS results for gut microbiota in sigmoid colon
Genes (14): C1QTNF1, USP45, SEC14L6, CEP44, TSKS, HDDC2, CANX, PCNT, ACTC1, CAPN3, MDGA1, ZNF783, ZFAND5, CFAP70

Column: 13099_2021_474_MOESM2_ESM.xlsx-G_Intestinibacter_RNT-ID
Caption: by FUSION. In presence/absence (P/A-HB) phenotype, 1693 genes were identified by TWAS for overall 6**2**  Additional file 2: Table S2. TWAS results for gut microbiota in sigmoid colon
Genes (17): RIN3, IQCB1, SLC25A27, TDRD6, SCRG1, P2RX4, RHOD, CLXN, SLC9A3, MAPDA, PCCA, NEIL2, NARF, ASNS, MOXD1, GGH, HSPB3

Column: 13099_2021_474_MOESM2_ESM.xlsx-G_Lactobacillus_HB-ID
Caption: by FUSION. In presence/absence (P/A-HB) phenotype, 1693 genes were identified by TWAS for overall 6**2**  Additional file 2: Table S2. TWAS results for gut microbiota in sigmoid colon
Genes (16): TRPT1, DHDH, SLFN5, PSAP, KHK, SCAMP5, C2CD5, MTFR1L, IFI35, GTF2F1, DRG2, LRRC75A, CSPG5, ACR, KIAA1191, NCK2

Column: 13099_2021_474_MOESM2_ESM.xlsx-G_Lactobacillus_RNT-ID
Caption: by FUSION. In presence/absence (P/A-HB) phenotype, 1693 genes were identified by TWAS for overall 6**2**  Additional file 2: Table S2. TWAS results for gut microbiota in sigmoid colon
Genes (14): MYCBPAP, SLC33A1, DBF4B, GTF2H1, ARMS2, CAPN8, CRYZ, DMGDH, ENGASE, STOX2, CSPG5, TSPAN14, STPG1, CCDC7

Column: 13099_2021_474_MOESM2_ESM.xlsx-G_Lactococcus_HB-ID
Caption: by FUSION. In presence/absence (P/A-HB) phenotype, 1693 genes were identified by TWAS for overall 6**2**  Additional file 2: Table S2. TWAS results for gut microbiota in sigmoid colon
Genes (14): CNIH3, ARL2, GNG12, ERCC8, ZNF497, FADS2, RASGEF1A, FSIP2, SURF1, LZTR1, TRAP1, MAU2, NDUFC2, AGTR1

Column: 13099_2021_474_MOESM2_ESM.xlsx-G_Lactococcus_RNT-ID
Caption: by FUSION. In presence/absence (P/A-HB) phenotype, 1693 genes were identified by TWAS for overall 6**2**  Additional file 2: Table S2. TWAS results for gut microbiota in sigmoid colon
Genes (14): NOTCH4, IQSEC3, FPGS, MXRA7, ANKRD29, IMMP2L, BLOC1S2, TSTD1, IRF5, CANX, ERICH1, LLGL1, CFAP91, BHMT2

Column: 13099_2021_474_MOESM2_ESM.xlsx-G_Methanobrevibacter_HB-ID
Caption: by FUSION. In presence/absence (P/A-HB) phenotype, 1693 genes were identified by TWAS for overall 6**2**  Additional file 2: Table S2. TWAS results for gut microbiota in sigmoid colon
Genes (13): RHOD, KLHDC4, NHSL1, C5orf22, KLKB1, WDR17, CERS6, HMG20B, MCFD2, TBC1D4, SFRP1, MYO15B, SPINT1

Column: 13099_2021_474_MOESM2_ESM.xlsx-G_Methanobrevibacter_RNT-ID
Caption: by FUSION. In presence/absence (P/A-HB) phenotype, 1693 genes were identified by TWAS for overall 6**2**  Additional file 2: Table S2. TWAS results for gut microbiota in sigmoid colon
Genes (12): PROSER3, GOLT1B, MOB2, SHC2, SMYD1, STX19, CD79B, MDGA1, TEX2, BDH2, CPE, ABHD12

Column: 13099_2021_474_MOESM2_ESM.xlsx-G_Odoribacter_HB-ID
Caption: by FUSION. In presence/absence (P/A-HB) phenotype, 1693 genes were identified by TWAS for overall 6**2**  Additional file 2: Table S2. TWAS results for gut microbiota in sigmoid colon
Genes (16): NTPCR, SIGLEC12, SMIM26, STXBP6, C6orf62, ZNF534, CSRNP3, ZNF528, PTPRQ, NDUFC2, CATSPER2, FKTN, BLOC1S2, LBX2, ANKRD24, MCF2L

Column: 13099_2021_474_MOESM2_ESM.xlsx-G_Odoribacter_RNT-ID
Caption: by FUSION. In presence/absence (P/A-HB) phenotype, 1693 genes were identified by TWAS for overall 6**2**  Additional file 2: Table S2. TWAS results for gut microbiota in sigmoid colon
Genes (16): TDRP, IZUMO1, BRD2, FAM149A, RGS11, VPS33A, FBXO36, DYNLT5, CPT1B, TTC27, TSPAN14, GCK, TOP3A, MICB, WDR18, ADK

Column: 13099_2021_474_MOESM2_ESM.xlsx-G_Oscillibacter_RNT-ID
Caption: by FUSION. In presence/absence (P/A-HB) phenotype, 1693 genes were identified by TWAS for overall 6**2**  Additional file 2: Table S2. TWAS results for gut microbiota in sigmoid colon
Genes (17): WDR27, CPNE1, DNHD1, CYB5R2, FAM20C, RGCC, RNF213, SH3PXD2B, ATP6V0B, CRYL1, ZNF93, PJVK, AVEN, ANKS1B, PRKD2, PAX8, TMED5

Column: 13099_2021_474_MOESM2_ESM.xlsx-G_Parabacteroides_RNT-ID
Caption: by FUSION. In presence/absence (P/A-HB) phenotype, 1693 genes were identified by TWAS for overall 6**2**  Additional file 2: Table S2. TWAS results for gut microbiota in sigmoid colon
Genes (14): MRPS21, BAALC, ANK1, C6, GARIN2, ZNF454, EXOC3, RPS27L, WDR18, PGAM1, TMBIM1, CACNA2D4, NTNG1, GOLGA8B

Column: 13099_2021_474_MOESM2_ESM.xlsx-G_Paraprevotella_HB-ID
Caption: by FUSION. In presence/absence (P/A-HB) phenotype, 1693 genes were identified by TWAS for overall 6**2**  Additional file 2: Table S2. TWAS results for gut microbiota in sigmoid colon
Genes (11): ADCK2, BSCL2, IMPG2, POLR1H, ADAMTS13, CBLN3, CD22, BROX, C17orf75, FAM149A, PARP14

Column: 13099_2021_474_MOESM2_ESM.xlsx-G_Paraprevotella_RNT-ID
Caption: by FUSION. In presence/absence (P/A-HB) phenotype, 1693 genes were identified by TWAS for overall 6**2**  Additional file 2: Table S2. TWAS results for gut microbiota in sigmoid colon
Genes (18): TPO, ZNF528, HSD17B8, ACSM1, DNAJC15, GCK, ST3GAL3, RUFY1, DHDH, TRIT1, NEURL4, UBA52, EPG5, BMP8A, SAMD12, CDK5RAP2, IL15, NTS

Column: 13099_2021_474_MOESM2_ESM.xlsx-G_Parasutterella_HB-ID
Caption: by FUSION. In presence/absence (P/A-HB) phenotype, 1693 genes were identified by TWAS for overall 6**2**  Additional file 2: Table S2. TWAS results for gut microbiota in sigmoid colon
Genes (13): EIF2B4, PACRGL, PEX11A, TMEM231, LYRM2, VPS41, ZFP14, ARL17B, IL32, LILRA2, IRF3, AAMDC, STRC

Column: 13099_2021_474_MOESM2_ESM.xlsx-G_Parasutterella_RNT-ID
Caption: by FUSION. In presence/absence (P/A-HB) phenotype, 1693 genes were identified by TWAS for overall 6**2**  Additional file 2: Table S2. TWAS results for gut microbiota in sigmoid colon
Genes (17): SLC47A1, CDKL2, TOX2, IMPA1, CENPE, ZNF718, LMAN1L, TULP2, SERPINC1, BNIP1, SULT1A1, RPS3, MTFR1L, KRTAP5-9, CASQ2, CCZ1B, TMEM178A

Column: 13099_2021_474_MOESM2_ESM.xlsx-G_Phascolarctobacterium_HB-ID
Caption: by FUSION. In presence/absence (P/A-HB) phenotype, 1693 genes were identified by TWAS for overall 6**2**  Additional file 2: Table S2. TWAS results for gut microbiota in sigmoid colon
Genes (21): MICA, VAMP3, ATP11B, CHST11, LST1, ACADS, GTF2H5, LUZP1, SNN, DHDH, RFX7, CLEC12B, MIA3, PPP1R2, ETHE1, TIMMDC1, PCDHB15, TIMM17A, PGPEP1, PIP4K2A, EVPL

Column: 13099_2021_474_MOESM2_ESM.xlsx-G_Phascolarctobacterium_RNT-ID
Caption: by FUSION. In presence/absence (P/A-HB) phenotype, 1693 genes were identified by TWAS for overall 6**2**  Additional file 2: Table S2. TWAS results for gut microbiota in sigmoid colon
Genes (18): GNPDA2, ZNF331, CLXN, AQP12A, GARIN2, DCHS2, FOXP4, AMIGO1, SEMA4B, GALNT1, NDUFA6, HOXB2, HLA-DOB, CHMP1A, ZNF639, BICC1, GPR108, TGM1

Column: 13099_2021_474_MOESM2_ESM.xlsx-G_Prevotella_HB-ID
Caption: by FUSION. In presence/absence (P/A-HB) phenotype, 1693 genes were identified by TWAS for overall 6**2**  Additional file 2: Table S2. TWAS results for gut microbiota in sigmoid colon
Genes (18): DET1, ZNF236, PSRC1, NUP107, CDO1, NDUFV3, GALNTL6, BIN1, RTEL1, RIMS3, CERS6, STOX2, BORCS5, CPT1B, KIAA0930, ANGEL1, HACD4, C1QTNF7

Column: 13099_2021_474_MOESM2_ESM.xlsx-G_Roseburia_RNT-ID
Caption: by FUSION. In presence/absence (P/A-HB) phenotype, 1693 genes were identified by TWAS for overall 6**2**  Additional file 2: Table S2. TWAS results for gut microbiota in sigmoid colon
Genes (12): NTS, ATP8A1, ZNF233, AMDHD1, DECR2, C1QTNF6, FMN2, PACRGL, TRIM66, HTATIP2, UPF3A, MAP2K3

Column: 13099_2021_474_MOESM2_ESM.xlsx-G_Ruminococcus_HB-ID
Caption: by FUSION. In presence/absence (P/A-HB) phenotype, 1693 genes were identified by TWAS for overall 6**2**  Additional file 2: Table S2. TWAS results for gut microbiota in sigmoid colon
Genes (14): ARMC12, ACCS, OCLN, ATF7IP2, SLC47A1, RUMY2, STON1-GTF2A1L, NUDT13, STX19, LSMEM1, DNMBP, CRLF3, VAMP1, LONP1

Column: 13099_2021_474_MOESM2_ESM.xlsx-G_Ruminococcus_RNT-ID
Caption: by FUSION. In presence/absence (P/A-HB) phenotype, 1693 genes were identified by TWAS for overall 6**2**  Additional file 2: Table S2. TWAS results for gut microbiota in sigmoid colon
Genes (12): MTBP, ANKRD29, SYCE1L, CCDC66, PLPP2, PGBD1, SIRT6, SLC12A6, C1orf174, PI4K2B, DCTN5, RITA1

Column: 13099_2021_474_MOESM2_ESM.xlsx-G_Ruminococcus2_RNT-ID
Caption: by FUSION. In presence/absence (P/A-HB) phenotype, 1693 genes were identified by TWAS for overall 6**2**  Additional file 2: Table S2. TWAS results for gut microbiota in sigmoid colon
Genes (12): TBC1D26, POU5F1, CHRNB1, WDR45B, ABCD3, MISO1, SFI1, LRGUK, NME1, SLC33A1, SLX9, CORO7

Column: 13099_2021_474_MOESM2_ESM.xlsx-G_Senegalimassilia_HB-ID
Caption: by FUSION. In presence/absence (P/A-HB) phenotype, 1693 genes were identified by TWAS for overall 6**2**  Additional file 2: Table S2. TWAS results for gut microbiota in sigmoid colon
Genes (11): CNPY4, EIF2AK1, RNF39, FANCG, ADGRL2, CSPG5, PREX1, POLR1H, GSTM5, PIK3C3, NPEPPS

Column: 13099_2021_474_MOESM2_ESM.xlsx-G_Senegalimassilia_RNT-ID
Caption: by FUSION. In presence/absence (P/A-HB) phenotype, 1693 genes were identified by TWAS for overall 6**2**  Additional file 2: Table S2. TWAS results for gut microbiota in sigmoid colon
Genes (11): FAM8A1, MMP24OS, MRM1, MSRA, CCDC167, NKAIN4, AVEN, MAP4K4, L2HGDH, SLC25A41, ZNF780A

Column: 13099_2021_474_MOESM2_ESM.xlsx-G_Sporobacter_HB-ID
Caption: by FUSION. In presence/absence (P/A-HB) phenotype, 1693 genes were identified by TWAS for overall 6**2**  Additional file 2: Table S2. TWAS results for gut microbiota in sigmoid colon
Genes (11): ZNF248, SLC33A1, CAPN8, KHDC1, FAS, ZNF772, CLSTN2, FEZ2, PDCD5, TMEM167B, ZNF713

Column: 13099_2021_474_MOESM2_ESM.xlsx-G_Sporobacter_RNT-ID
Caption: by FUSION. In presence/absence (P/A-HB) phenotype, 1693 genes were identified by TWAS for overall 6**2**  Additional file 2: Table S2. TWAS results for gut microbiota in sigmoid colon
Genes (17): MYO18A, KLKB1, ECE2, RNF213, IFI35, RSPO4, EXO5, NEFL, COL9A2, TJAP1, SLC5A4, MEGF9, DRC4, ZP3, NDUFV3, UPK3BL1, TLCD5

Column: 13099_2021_474_MOESM2_ESM.xlsx-G_Streptococcus_HB-ID
Caption: by FUSION. In presence/absence (P/A-HB) phenotype, 1693 genes were identified by TWAS for overall 6**2**  Additional file 2: Table S2. TWAS results for gut microbiota in sigmoid colon
Genes (11): CACTIN, ZCCHC24, CSPG5, RHOD, HOXA3, MYLK2, IKZF4, RAB3C, CMIP, MCM6, ZNF337

Column: 13099_2021_474_MOESM2_ESM.xlsx-G_Streptococcus_RNT-ID
Caption: by FUSION. In presence/absence (P/A-HB) phenotype, 1693 genes were identified by TWAS for overall 6**2**  Additional file 2: Table S2. TWAS results for gut microbiota in sigmoid colon
Genes (21): TSKS, KCNE3, P2RY12, TSGA10, LSG1, CATSPER2, HAGH, NLRP2, BSCL2, TMEM143, IFI16, RADIL, LAMA5, ZNF232, ANXA5, CERCAM, SEC14L1, BBIP1, RNF14, HELLS, ATIC

Column: 13099_2021_474_MOESM2_ESM.xlsx-G_Subdoligranulum_HB-ID
Caption: by FUSION. In presence/absence (P/A-HB) phenotype, 1693 genes were identified by TWAS for overall 6**2**  Additional file 2: Table S2. TWAS results for gut microbiota in sigmoid colon
Genes (15): URB1, PLGLB1, SLC24A1, TATDN3, MTG2, ETHE1, TRIM66, TOGARAM2, PDLIM7, TACC3, PPP1R2, RAB20, SIGLEC12, GXYLT1, BOK

Column: 13099_2021_474_MOESM2_ESM.xlsx-G_Subdoligranulum_RNT-ID
Caption: by FUSION. In presence/absence (P/A-HB) phenotype, 1693 genes were identified by TWAS for overall 6**2**  Additional file 2: Table S2. TWAS results for gut microbiota in sigmoid colon
Genes (13): ZNF589, DROSHA, SPINT1, PSMA1, ATP2C2, ZKSCAN3, SLC26A6, PLA2G4B, NIPAL4, USP40, BTBD2, EIF3J, THAP2

Column: 13099_2021_474_MOESM2_ESM.xlsx-G_Sutterella_HB-ID
Caption: by FUSION. In presence/absence (P/A-HB) phenotype, 1693 genes were identified by TWAS for overall 6**2**  Additional file 2: Table S2. TWAS results for gut microbiota in sigmoid colon
Genes (21): NISCH, PRDX2, MTFR1L, HSPB3, HELB, LNP1, YTHDC2, TBC1D4, IMPA1, ZNF575, ARVCF, EIF2B4, SERPINC1, FKRP, MAMSTR, MOXD1, NLRP2, CENPE, ZNF79, BMP4, CARD14

Column: 13099_2021_474_MOESM2_ESM.xlsx-G_Sutterella_RNT-ID
Caption: by FUSION. In presence/absence (P/A-HB) phenotype, 1693 genes were identified by TWAS for overall 6**2**  Additional file 2: Table S2. TWAS results for gut microbiota in sigmoid colon
Genes (9): NBPF3, PIK3CD, ZNF33A, NUDT7, PRDM15, HIBADH, SLC33A1, PKDCC, KRTAP5-9

Column: 13099_2021_474_MOESM2_ESM.xlsx-G_unclassified_C_Clostridia_HB-ID
Caption: by FUSION. In presence/absence (P/A-HB) phenotype, 1693 genes were identified by TWAS for overall 6**2**  Additional file 2: Table S2. TWAS results for gut microbiota in sigmoid colon
Genes (12): SLC66A2, LY6G5B, NUDT7, GALNTL6, DNHD1, ARHGEF5, KCNE3, ZNF575, DROSHA, PLA2R1, PDXDC1, QTGAL

Column: 13099_2021_474_MOESM2_ESM.xlsx-G_unclassified_C_Clostridia_RNT-ID
Caption: by FUSION. In presence/absence (P/A-HB) phenotype, 1693 genes were identified by TWAS for overall 6**2**  Additional file 2: Table S2. TWAS results for gut microbiota in sigmoid colon
Genes (16): CDC42SE2, FANCA, GRTP1, SNX11, GNG8, INPP5J, SH3YL1, MAMSTR, PXK, MXD3, ZNF23, PGAM1, STK33, HOXB7, SNX31, PLEKHA1
